Paper: PMC3879324
Gene lists read by software from the paper's tables and supplementary files (Rummagene). Names were converted to human gene symbols, whatever the organism studied; row order is not kept.

Column: 1477-7819-11-314.nxml--Unnamed_0
Caption: cancer, showed a significant hazard ratio (4.48, P = 0.010) in our data (Table **5**)  Prognostic factors for disease-free survival selected by Cox’s multivariate proportional hazard regression modelSDC1GradeWNT1WT1RSPO1P16
Genes (5): CDKN2A, RSPO1, SDC1, WNT1, WT1
